Paper: PMC12721125 (part 33 of 164)
Source: Rummagene, which extracts columns of genes from supplementary tables. Genes are given as human symbols even where the study used another organism, and not in the table's order.

Column: peerj-13-20467-s006.xlsx-c5_go_v2023_2_Hs_symbols-Unnamed_84
Genes (1667): GATA6, CHMP6, BAIAP2, CAMSAP3, GRAMD1A, FMO5, SMPD4, SKI, LSM6, LAPTM5, DAB2, BRSK1, KRT19, PCBP1, CXCL1, CCM2, SLC6A6, NID1, LRAT, CSNK2B, RCN3, SMAD4, NAGPA, ATP6V0A4, ITGA3, RADIL, KIF13A, IL12A, SGTB, ELOVL4, CHMP1A, DENND4A, TEX10, NHLRC1, EZR, EIF2B2, ARX, PAK2, IL7R, PKD1L2, CHTF18, CASP8, CUL4B, ITGB1BP1, GARIN5A, FGG, BCOR, MAP2K3, SLC2A10, C1QBP, BCL10, VAPB, BDNF, GPD1, ATOH8, DNMT3A, BIN1, XRN1, ATF7IP2, CHRNA6, CDC42EP2, NTRK2, BMPR1B, PRDX2, LRIG1, RIMS4, BRCC3, CBX1, DELE1, RNASEL, EGLN3, HTR2A, TIMP3, DZIP1L, AKR1B1, MORC2, ARFGEF2, CHFR, GRIN3B, KNG1, CCNT1, CXCL16, CD81, TREM2, ACSM2A, HOXD9, SPAST, AKR1A1, LEF1, EDN3, ALOX15B, ARRB2, DYNC2I1, SPHK1, CD36, STXBP1, FGF13, CAPZA1, BST1, NIBAN2, COL25A1, DSG1, PTPRM, HSPA1L, PAGR1, PSMC3, STIMATE, SRL, KHDC3L, PSMD10, PLA2G12A, NDUFS2, SCARB2, DLG4, RAB1A, PTH1R, KCNB2, ATF5, MICAL2, PTPN12, VAV3, ARFRP1, AOC1, CD33, ADH1C, BBS2, NLRP3, CEP63, EDN1, MYC, KRT80, ATP2A1, LAG3, TCF7, RNF186, NPM1, BID, AZIN2, CLEC4E, MAPK13, DPP4, MINDY1, CEP131, PIK3CB, TRAK2, CENPF, CLIC6, ITGA6, FAM120B, TBP, SPN, FOXP3, KRT85, SSU72L6, FKRP, SFTPA1, CLDN12, WNT3, PRLR, IL6R, NAP1L4, KCNQ3, ZAP70, PSEN1, SEMA4A, ST3GAL1, FABP5, LRIF1, TSLP, LIN28A, KCNC2, INHBB, IL33R, PLA2G5, CALCA, CREB3, SHH, ATP6V0A1, ITIH3, BRCA2, CTNNA3, OXTR, MSX1, CHMP1B, HOATZ, CSF1R, NCAPH, BAD, CHRNA4, FSCN2, FOLR3, ST3GAL2, IL11RA, RNF144A, UCN3, SBDS, DOHH, TAF11L10, NDC80, EPN1, PLA2G2A, CXCL9, LPAR1, SMPD3, CARS1, USP7, SMG5, NCR3, POLR1B, RIDA, BBS7, INHBA, CRHBP, RB1CC1, HSPA1A, MTRR, ATP10D, P2RX6, SCARA5, CASP1, CELA2A, VPS28, KLK5, P2RY1, DGKI, FGF2, MPIG6B, PTPN1, INSL3, SLC46A2, KAT2A, DNAAF4, SCAMP3, TDRD7, RPL3L, EPN2, BCL7C, OTP, ARID1B, CEP41, ATP4A, ASPA, CD1A, MARVELD3, CHP1, IRAK3, TNFSF11, RIMS2, NEB, IL12B, PIWIL1, DUSP10, QPRT, RIOX2, VTI1B, TRIM40, NR1H2, LIMS2, RDH10, RAD23B, CTHRC1, NKX3-1, AMDHD1, FCHSD2, BRPF3, PAFAH1B3, CA4, PIAS3, NPPA, PDCD1LG2, KCNQ1, LDLR, TGFA, HSPA2, KDM3A, SAMM50, EIF2S2, FRAT2, RADX, CNTN6, CHMP3, IL1B, EFNB2, PENK, NRN1, DDRGK1, SLAMF6, KCNH6, DDX60L, DDX17, CRAT, KIAA0319, GJA5, TLR4, ARL2, RPL15, AOX1, UPB1, SCN8A, GPI, RB1, RDX, ZMIZ1, CACNB2, FPR3, ATM, SERPINE2, PDE10A, C4BPA, IFT122, TMT1A, MGARP, FGD3, PPP1R3D, F2R, KLF9, EP300, OLIG1, ATP6V1G1, MAPK9, CCT8, BMP5, PIGH, PLXNA3, HOXA2, H2BC1, PTK2, IHH, FFAR3, NMT2, GATA2, SLC8A2, FGF9, USP17L8, PRELP, TRMT61B, TOLLIP, DBNDD2, MALT1, DEFB114, RPP21, SLC39A12, G6PD, CCT4, AVIL, NDNF, CACNB4, POLDIP3, FHOD3, RPS6, HOPX, MYH7B, MACROH2A1, GPHRA, KCNAB1, TASOR, FKBP4, MAK, PAAF1, PRRT2, SLN, FGFR3, UNC119, LMBRD1, EXT1, PNLIPRP2, NEU3, NR1D1, GIT1, DCD, CACNG8, SMARCB1, SRSF2, SNPH, FCN3, JAK2, APC, PLA2G3, MTLN, SEMA4G, ARHGEF6, HTR1F, PROKR2, GRN, PROZ, BMPER, DHRS9, WNT4, ITGAV, PPM1G, DSG2, ATP5MJ, PALS1, ITGB3, MYRF, SIRPA, TIMM44, ASS1, BGLAP, ASAH2, ERLIN1, FBXO44, PITPNB, GFRAL, FXR2, RGPD6, CLN5, MAP3K5, SLC7A8, UCK2, CXCL12, TELO2, PKDCC, GK, ZBTB7A, LYPLA2, AQP2, ENO3, EFEMP2, GNAQ, SF3B5, SLC25A26, TOP3A, FLOT2, FH, TIMM9, UBQLN1, USP17L21, CCNB2, BCAT1, CHMP4A, ZC3H12A, IKBKG, COG7, PLXNA1, KCNJ10, CSF1, SENP2, KIFC2, RC3H1, ARL2BP, SRSF9, CTSC, ETV4, CHUK, P2RX1, GSK3B, JAM3, AKR1C3, CHRDL1, C6orf15, SOX9, LAMTOR5, BRCA1, EHD1, GLRB, ECM1, EIF2AK2, VAMP8, FEN1, TOMM70, BLK, TTC8, HOXB13, PIK3IP1, CCL5, TMEM170A, EPB42, ERGIC2, PLCE1, TCERG1, DIAPH1, YBX1, HNRNPL, CDC50A, GFER, MET, BCAR1, KCNJ2, LILRB4, SRRM2, MTM1, EXOSC6, CHST7, DLX5, KCNF1, KEAP1, LRP5, CCT7, BRAF, IL22RA2, VILL, PIGP, ARSB, CD83, HCLS1, IVD, BPI, VPS4A, TMEM108, PDE1B, FOSB, MGLL, OR13D1, HES1, PPIP5K2, TBX2, NR5A2, GAPDH, FSHB, PICK1, HAND2, CST8, MCOLN2, YTHDC2, ERBB4, RBP1, USP5, TUT7, ATP4B, SELENOK, SLC22A6, COL12A1, HSPA5, FOXF1, KYAT1, HSP90AB1, ATP11A, DHH, HDAC1, P2RY12, ZZZ3, KCNK3, HSD17B1, APOC2, SULF1, MFHAS1, IRS2, DNM1L, ATP6V1G3, RAB11A, EGLN1, RASL10B, NLGN3, FZD6, JUN, CCNJ, DLG1, CACNG7, CD27, SNX27, CDKN1B, COL8A2, S100A11, NDUFB7, EXTL1, CKS2, FOXA2, RGS4, CFI, TLR8, NDUFS3, FOXJ1, RDH14, ERCC2, MTCP1, CGNL1, MAN1C1, SRSF10, NUP153, XCL1, PCNA, NODAL, DKK1, EXOSC5, DNAJA1, ITFG2, EIF5A2, IGF2, SNAI2, ATP6AP1, NCKAP5, SEMA3G, TNFRSF11B, EPS8, ATP8A2, DDX56, CYB5R1, EIF3CL, USP18, DPF2, ASPG, CYB5R4, MCTP1, DCTN4, PITPNM2, KAT6A, MYOZ2, VMP1, TGFB1, MC1R, MINAR1, VEGFA, APOBEC3G, HEYL, NAGLU, CLC, CNOT11, CD248, CYFIP2, AP3B1, BCL7B, CLEC12B, FBXO5, MAP2, BCL2L1, HDAC5, UBIAD1, IGF2R, PDGFRB, CDCA8, SNCG, GMFG, BRF1, PELI3, GRIK4, PRICKLE1, SERPINA11, MTSS1, TRPV1, GTPBP4, ADH1B, BCR, ING4, POTEF, GSPT2, ATG9B, HTRA2, CEP57L1, ARPC2, GGTLC3, ATR, HAX1, ARHGDIB, RNF113A, TBC1D2B, GJC2, TTC36, CPNE1, OAT, SETD9, SLC46A1, BCL2L12, GNAT1, OPN4, ETS1, GATA1, NCOR1, NPFFR1, RPL26L1, FOSL2, KCNA1, CHTF8, TYRO3, FMR1, TNF, CDK2, CACNB3, HPSE, KRTAP4-6, MED4, ENG, CDH10, CYP1B1, CYRIB, PLIN5, NBN, APRT, PPM1D, CDKL4, CRYGD, BUD23, GEN1, CD80, POU4F3, MC3R, LHCGR, PFN1, CREBL2, CFLAR, PPP6C, ARHGAP44, FADD, APELA, EIF6, TNFRSF1A, ITGB6, CBX5, STEAP3, SAT2, BMPR2, DCP1A, TPR, CRTC1, LHX3, SDC4, GPLD1, HLA-DRB1, DNAI3, SLC9A1, C4B, NAT2, GFUS, SMAD3, RPTOR, MMP3, CHST4, CD4, PLA2R1, MAP2K7, ATP6V1H, GATA3, MCOLN1, TSC1, CAMSAP2, BCL6B, PRRX1, CCL11, XRCC4, PPIF, CLN3, PLCG2, MAD2L2, GDF10, ARK2C, LEP, CD180, HAND1, HOXB8, ARFIP2, SLC12A5, CDKN1A, CTSG, CUL2, AP3S2, MRPS5, VGF, CEACAM1, GCNT2, TTPA, MAP2K5, WRAP73, IZUMO1R, CA1, CDKL5, RNF180, GHITM, NUMA1, METTL5, BCL2L2, PROX1, TP53INP1, ARL6IP1, NRG3, NMT1, SMIM20, ZDHHC8, PPP4R3A, IDI1, NOS1, ATF2, AK8, H3C2, MCTS1, DHX9, EIF4ENIF1, MSN, CLTA, PGA5, FASTKD2, CHADL, SEC31A, CUL3, NAF1, TENT5C, AP1AR, GBE1, CCDC88A, CPNE9, TMEM74, LMOD1, RORA, CIITA, TRIM46, TOMM7, GLB1, CAMK2D, ZC4H2, PTF1A, ARID4B, RPA3, CXCL11, ROCK1, PCSK9, RASGRP1, YBX3, BCL2, CETP, PMS2, AP3M2, MPDZ, ATP2B3, ZFP36L1, CHRM3, STOX1, FOSL1, HDAC6, CLIC1, HTR2B, CCL26, PRLH, TMED5, NUP98, GBP7, FUT6, ZNF385A, GPAM, ID2, BHLHE41, RNF135, PIK3R1, ATP5MF, IL4, CALCOCO2, NAA50, CUX1, ATG3, ATAD2, GAK, GEM, IGF1, POLB, ZBTB1, CTTN, H3-3B, ITGB4, SIRT1, COL11A1, S100A10, AP4B1, NF1, HMGCS2, CALM1, CCP110, EDA2R, NEK2, TRAK1, HTR3B, LIPE, EPCAM, AIM2, HSPA1B, SLC25A5, DGAT1, PTPRN, WFS1, NOC3L, ICAM5, MAP3K7, KIF20A, EPRS1, VIM, HNMT, CHML, SHANK1, SPAG6, GREM1, PARP1, ARPC3, PSMC3IP, BRME1, ITGAX, TLR6, TLR3, F8A2, KIRREL3, PDGFRA, NECTIN2, BCAS3, JMY, BMP2, FGB, FGF19, RBMXL1, CHGA, IKBKE, TSPO, DSN1, ILDR2, IMPA2, SOX11, CYLD, DEFB1, SMOX, CASP3, NPFF, NKX2-3, GCG, SYT6, DNAJC15, COX20, PABPC1, PKMYT1, BCKDK, PRKCA, EPHA2, IL23A, CARMIL3, TAF11, CD99L2, ULK3, GYG1, MUC1, LCMT1, CPT2, SRF, SOX4, ARHGAP33, CLASP2, CRH, PRMT5, PTPN11, DDAH2, ATN1, PGAM1, TOR1A, METTL23, MIMS2, GPC5, EPHB3, PFKP, PLA2G10, THBS1, SYNRG, CCR7, IFT20, GPR183, SLC26A7, TRIM11, BORCS7, POU4F2, CYP26B1, GPX1, PDC, CD46, CASP10, IL6, SUPT7L, B3GNT7, PHETA2, BMP7, CXCR2, ELK1, SLC2A13, CATSPER3, CSGALNACT2, SMPD2, IFT27, OR1E2, RARG, GFPT2, MYH7, MT-ATP8, MAJIN, ZFPM2, CAMK1, SNX9, IL21, DDX5, EBI3, MYL12B, HOXA3, CACNG5, HACL1, PBX1, AVPR1A, PTGER4, ATP13A2, CACNG1, NSUN2, PIF1, HNRNPK, CD300H, DTX1, SIRT2, SHB, HAUS7, HIKESHI, IFIH1, EHD2, PER2, NCKAP1L, PDCD6, SLC8A3, CCDC77, PPP2R3C, NFATC4, PLAAT3, HAP1, KMT5A, SLC4A3, EIF2AK1, MIF, CBARP, EMILIN2, SMARCD3, STAM2, F2RL1, PRKAA1, SREBF2, NOP53, TREML1, BRWD1, UFL1, CPQ, HSPB1, CXCR4, SNRNP70, ANAPC13, KLF7, GSTM2, RANGRF, APOL2, ATP2A3, ARHGAP1, MTERF4, SYT8, TXN2, IFI16, MPV17L, SLC1A1, IGF1R, JPT2, RPL26, CDC20B, SOAT2, IL18RAP, SMAD7, KCNAB2, TSC2, STAT3, PKP1, GH2, CCNE1, FYB1, WWTR1, CASQ1, CANX, SLC19A1, NPHP1, CREBBP, WDPCP, APOA4, IL31RA, SLC26A4, RAB11FIP5, SLC20A2, IPO7, FBXL3, LGMN, SCNN1B, RYR1, BTRC, IFNA2, CCNB1, MICOS13, PINX1, NDUFA13, DDX3X, PACS2, SLC7A6, CSRP3, UCN, NDUFA10, PLA2G1B, MST1R, DKK3, APOBEC3F, STAC, SLC24A4, CSF3R, TIAM1, ARHGAP42, GPHA2, CCL19, NFKB1, PEBP1, HIF1A, KCNT2, NDUFA5, CD40, LYN, MYH14, SETDB2, CDH1, SRC, DISC1, DCAF8L2, CCNG2, NR1H4, ERCC3, RPUSD4, FOXG1, HSD17B4, RPGR, CRTAM, LRP2, PLK2, CD70, RUNX3, OXSR1, COL1A1, MMP14, CHRNB4, SLC12A9, PTGES, SETD2, CCL3, PTGFR, SMARCE1, SLC4A2, NLRP7, APOL3, PLEKHM1, ARF1, CDC42, SGK3, PPM1A, IDH1, CTNND1, TRMT6, IARS2, KDM2A, KLHL25, CEMIP, PCID2, DDT, SNX21, G3BP1, SLC17A6, KIF23, PRORP, ERMP1, TKT, FBXO7, PARK7, RRS1, GSC, RPN1, NCSTN, LAIR1, EPHA4, CD68, LMOD3, SMYD2, RAB3GAP1, CR1, PAX6, MYO1D, SHLD1, NUAK2, COL5A1, CRKL, LYZL4, CELF3, INPP4B, RGS2, IRF4, LPIN2, BCL6, BCL2L11, FANCM, ETF1, SUMO2, ROR2, SCN2B, TBC1D12, CAMP, ARHGAP35, CNOT2, LRRTM2, ERCC6, MOSMO, KCNC4, SYNE1, HSPA9, SOSTDC1, SLC12A6, PIN1, GPX3, EEF1A2, TCTN1, GSK3A, MMP9, SCN7A, CBX8, MEF2C, SEC24B, CRK, EIF2S1, PTGS2, TMEM88, DICER1, B4GALT5, PKD2, CAPRIN2, IL23R, RDH12, BBS1, CD86, C10orf90, NUP62, SEPTIN1, CTSD, IL1A, ITGA2, DHX32, ALK, EYA3, DDR2, CADM1, SEMA5A, CIDEC, ATP5MC1, AREL1, BCL2A1, TAGAP, ATP6V1G2, RELA, KLRC4-KLRK1, MAP3K10, CD1E, H4C14, FRG1, PRKN, PON1, CLDN3, AXL, IFNL1, BTNL9, APOH, EFHB, GTF2H5, IKBKB, ANXA6, DVL1, MYOF, LZIC, PHB1, NFE2L2, LPIN1, TRIM15, SPINT3, ATP5IF1, ELAPOR1, SLC12A2, HLA-DQB1, WNK3, MAP3K13, MEGF8, CX3CL1, TTC21B, CD2AP, LZTS2, GGA1, CENPN, MYO1G, CHCHD2, HUS1B, SLC9A5, MT-ND1, FYN, KCNK12, ROBO1, MRPL9, ECI2, VTI1A, NSMCE2, METTL15, SNRPF, MMP27, ZDHHC21, SPP1, CFL2, DUSP3, HACE1, NKX6-1, PHLPP1, PIKFYVE, UNC13D, TFRC, SIX1, BARD1, MAGI2, LAT, IRGM, CELSR3, RPL3, SNCA, SCAMP2, SMO, DGUOK, SCGN, NLRC5, MT-CO3, ACSM6, MARCHF8, TRIM39, DNAI2, IFT57, ATP6V1A, CAMTA1, EPHB2, EIF2B3, ARRDC4, CHD1, ATAD1, PTPN2, C9orf78, RIGI, H3C4, SLC40A1, PRKD2, OR10X1, NGF, ZDHHC18, PTEN, ANKRD27, GUCA1A, CD274, ATP5PD, INTS9, FBP1, GRIN3A, CAMK2B, MYOD1, GRIN1, PDGFB, GBP2, AKR1C4, PRSS37, KIF18B, GHRL, LGALS9, GFM2, ARL16, MTBP, DRD2, CCN2, ARHGEF25, DRD3, CLSTN3, APOD, SLC22A11, SVBP, UBR5, NDUFA8, DBI, CDK4, SP100, CANT1, FASLG, SEMA4D, CCL1, HFE, RNF20, SMARCA5, KCNE5, TPX2, EPO, CIB1, NDUFAF2, GCM1, DAPK1, TPM1, MSTN, SELENOT, ESPL1, BAK1, FZD3, OTUD7A, ANKRD49, H1-2, GNAI2, DSP, ITGB1, RELN, SMAD6, PHF20, CTNNA1, GNG4, GSDMB, FDFT1, NNMT, CACNA1C, C8A, OR5T3, POLR1E, PARP9, KATNB1, CYP27B1, RAB5IF, TUBB3, SLC25A13, PPARG, SELENOS, PIGY, CLEC4G, NPC1, ATP8B1, KIFBP, FGF12, DEFB135, DRD1, ATIC, LTBR, TGFB2, COPG1, RPS6KA2, PTPN22, MAP2K2, FERMT1, IRAK1, MED14, CEBPA, ECI1, GHSR, SIX3, ARPP19, TMEM79, HOMER1, STMN2, NPY1R, ARHGAP4, BUB1B, CAV1, VAMP3, DCSTAMP, NUGGC, CDH15, CHST9, RUVBL2, FBLN7, ARFGAP2, NOG, CLDN4, LMAN2, PIBF1, C1S, RAB2A, GHRHR, CD74, OTUD4, OGT, MDK, SLC25A18, PANK1, SERPINE1, SFRP2, YY1, PYCARD, ARNT, SLC4A8, UCN2, BAP1, CXCL2, CCDC28B, MRPS10, MAS1, BMPR1A, ATP7A, STX8, NAXE, VAMP2, PRKCI, DUSP22, BNIP1, SLC1A4, GABARAP, SLC39A4, CDK17, HIPK2, INO80D, MEN1, HSF1, AP1S3, ATG7, PACSIN2, TNFRSF11A, MTRF1L, HLA-B, ARAP1, NOS3, KCNJ11, ZNF598, KCNS3, MON1A, CFAP45, RAB7A, ECHDC1, SWAP70, USP28, TRAF2, BRK1, CPNE5, CCNA2, LARGE1, DROSHA, LDLRAP1, SYNJ2BP, ESF1, SNU13, SUFU, MCRS1, TNRC6B, CERS1, TRIM31, CTBP2, PACC1, MPO, CDH5, ECT2, INCENP, MRPS18B, SFRP1, H3-3A, DCPS, CLTCL1, GNG2, SPTA1, CYP4F11, MKS1, COL10A1, CPNE6, LIN7C, ARHGAP19, VCP, PRKCD, FURIN, DDX1, GOLGA8M, PELO, CHMP7, PRDM1, NHEJ1, ATP5MC3, NHERF1, HLA-DQA2, NETO1, ITPKC, FNTA, RPS15, TRPC6, BATF3, UGT2B15, FCGR2B, CAMSAP1, EPHA3, TRPM4, FGA, CBFB, CNTN2, SKIL, ENY2, PIK3CA, BORA, TIRAP, NKX2-5, CST2, RIPK2, NUP155, GPR143, DAZAP2, LCT, ZG16B, WDR48, EMD, DCLK2, RTF1, GHR, RIF1, WNT5A, TAF11L12, ATP2A2, SPHK2, CHRNB2, MAD2L1, CTAGE6, LAMP2, PIPOX, RBL1, WNT3A, HSD17B8, NQO1, FASTKD3, CXCL13, SLC5A3, SYT11, CCAR2, RAD54L, ATP6V1D, CORO1A, WNT16, PIGK, MAPT, SOX8, GSN, SHBG, CITED1, POLE3, CDC73, TMED10, TBC1D30, TEX11, NOD2, SIGIRR, TIMM8A, SOCS2, CDH8, RNF126, RAD51AP1, PHACTR4, DMPK, STAP1, NUP205, EGF, NCKAP5L, ST3GAL3, CHST3, CNOT9, GLI1, FKBP1A, PARP14, GBP5, RTKN, TGFBR2, SLC4A10, STX3, LSS, PLXNB3, ANGPT4, DDX39B, POU4F1, TMSB4X, PCDH1, KIT, REM1, SLC35E3, GAA, ANXA1, GNG8, MSX2, PTPN13, LRRC38, RBCK1, MAPK8, MDH2

Column: peerj-13-20467-s006.xlsx-c5_go_v2023_2_Hs_symbols-Unnamed_85
Genes (1683): HSPBP1, NUP107, PCM1, DCUN1D1, CXCL9, TCIM, NOD2, TNFRSF11A, WNT2, IER3, IL3RA, EGLN2, BRAT1, BANK1, DDB1, P2RY1, SLC22A7, SOX12, KYAT3, MINDY2, DNAI3, MRPS18C, IGF2BP1, IRF1, LPIN2, DOCK4, SNW1, HNRNPA1, SRSF1, CXCL3, ITCH, VHL, FBXL4, EDN2, PCBP2, RNF144B, ATRAID, MAP3K20, ECM2, RPE65, CACNG8, TRAK2, USP17L22, TP53, MOSPD2, NF1, GK2, ATOH7, TRIM32, BCL10, CR2, KAT2B, SLC25A2, LPIN3, CXCL10, PI3, STMN3, SLC9A6, SCFD1, IKBKG, PTPN6, DDX18, RAG2, MMP15, CAMKV, EPAS1, CDK5R1, DBN1, CCL19, BRF2, XRN2, CTNND2, CALM2, HDAC9, POM121, HUWE1, SQLE, AMDHD2, LRRTM3, PBX1, ATP6V1G3, CNPPD1, H1-3, CCT8, FFAR4, MAP1B, PPP1R3E, DSG2, SERPINE2, PTH, NDP, ATG5, RTN4, GGN, CTNNB1, MT-ND1, USP29, MPHOSPH8, TUBA1A, SPTAN1, ANAPC15, LTF, IL23A, SLK, MYOZ3, CASQ2, SRFBP1, CAMSAP3, NOS2, CLTB, PSG9, LZTS2, SEMA4D, VAX1, FGF13, MYL6, SETD2, ARRB1, PTGDR2, SH2D3A, MTHFD1, CALB1, ATP2A2, AVPR1B, PDCD7, TGFB2, EGF, NUP160, MYO1D, NGFR, UFL1, COL28A1, CCND1, POLR1C, RCL1, CCSAP, CD83, LCT, DNAJC16, WRAP53, CD47, CPXM1, CEP63, EPN3, LRIG2, CDC42, INPP5D, CLTC, RAB14, H4C15, NCKAP1L, DHX15, MDM2, SOD1, BPI, TDRKH, RBP4, RNF168, UPF1, CAPZA2, TRIM46, BCAR3, DHX9, WASL, MARS1, SMG6, CENPO, ATP5MC2, GPER1, HNRNPM, BTK, RCC2, ATP6V0B, LOXL3, PTH2R, BCL9L, KRT86, DEFB118, CLN8, CANX, SIRT6, MED6, OPN5, GLP1R, CYP26B1, PRKAA1, CCBE1, AP1G1, FASTKD5, TYROBP, UCKL1, PER1, ATP5MK, VPS33B, FOXH1, DYNLL1, CCDC38, MNDA, RUBCNL, GNAS, ECSCR, NMNAT1, CPS1, BARD1, BUB1, NPPA, KATNBL1, FGF19, TRIP13, PF4, CPNE6, EPN2, PPP2CB, CALCR, CALCOCO2, CD3E, PRRT2, TNFSF11, LCK, SIL1, CYRIA, PDE4B, BSPH1, NIPBL, MAPK15, FKBP1B, TMEM131L, TBPL1, SCN11A, STXBP4, TMCO6, FKTN, BBS7, LRPPRC, ATP11B, BMP2, PIK3R5, VPS53, WASHC2C, RBPJ, TSPO, ASAP3, CUBN, DISP1, GPX1, MAPKBP1, DEFB130A, ITIH4, PDCD6IP, PFN2, APOBEC3H, BECN1, SPMIP6, CST3, SLC22A13, SMAD2, BEND3, SREBF1, ASS1, SLC25A15, FHL1, TRIM72, GHRHR, BDKRB1, RGS14, UGT2B17, HRG, GRAMD4, FADS1, ASL, HAND1, ITGA2, CYGB, NOS3, INS, PECAM1, IFT140, CASP12, SGK1, LFNG, ANO1, CRISP1, PANK2, LHX1, TRPA1, DTD1, CNOT9, OR10Z1, KRT81, NUDT19, SLIT2, TIGAR, MED15, NCKAP5L, MARK1, NUP155, MPP7, HOXB7, SCAMP3, NECTIN2, TRMT9B, NUP85, PIK3CD, STAP1, AK9, HSPA1B, ATP5PF, CD109, ZNHIT6, PRPF19, KHDC1, FZD4, CNOT2, HPCA, MRPS6, ATM, ANXA6, PLIN5, PAFAH2, DENND1B, NOL3, MECOM, HMG20A, CUX2, CIDEA, EPHB4, CACNB3, NTN1, BMP7, LPAR1, HIPK2, FGF9, SCN3B, VAMP2, YOD1, DSCAM, LCAT, TREM2, CXCL17, KCNK4, PTCD2, KCNQ3, PPP3CB, LRRC52, FANCC, KCNQ1, GABBR1, NAA60, GBP3, SELENOW, DDX6, NOS1, NEK6, RNF185, MIA3, NEDD4, IL10, HASPIN, KCNQ2, CCR7, DLC1, ERCC6, SERPINF2, IL1B, OGDH, HJURP, P2RX7, VAMP3, GNG5, STAT1, SPI1, CDKN1C, TRIM3, PDGFB, CFLAR, FOXO1, RIMS1, YTHDF1, TAF1, HAUS8, RGS4, DNAJC30, MT-ND2, GLTP, CPEB1, CALR, VASH1, GPHRB, IFITM5, RIPOR2, FOSL2, ARHGAP35, PRKACA, PRSS55, AP2A1, CCNJL, RNF216, FGD4, SEC11A, HMGA2, ORAI1, SPN, OR5W2, IL2, PCDH10, IGF1R, TBC1D3, SCNN1D, NR1H4, COL11A2, N4BP1, SHC1, DGAT2, MYL2, ATP5ME, SLC24A5, TRMT61A, ATRX, COL4A1, TLR2, FTO, CARD11, SLC19A2, PTPRC, GALR1, BCL2L10, BORCS8, ERRFI1, FYTTD1, LTC4S, FDPS, CLDN14, SATL1, DBH, MACROH2A1, INIP, CDKN1B, AK2, RC3H2, FBXL2, DUSP10, SIRPA, CLDN7, COL26A1, TPR, PINK1, ATP9A, HTT, CASP1, GRIN3B, MSX2, SLC12A7, PPP1R9B, SLCO1C1, IL6ST, CEP290, KPNB1, DKK3, SMCHD1, GPR21, BPIFB1, ERCC1, CCR9, GGA3, GLDN, CD276, NDUFA6, IGFBP1, IQGAP1, CELSR2, APLN, CPNE9, CCNB3, LARP1, CHUK, SEMA5A, EHD2, ATP8B1, C1QC, ELOVL1, CDK18, CHMP1B, TIE1, FCRL3, PLA2G6, CCN1, ZMIZ1, IGFBP2, STRA8, APOBEC3G, COL1A2, USP18, IRAK3, CACNG2, C8B, SLC39A10, YKT6, CFAP107, FER, ST3GAL2, NGEF, GDF2, LRAT, PROX1, AQP8, CSF1R, KMT2D, SEC61A1, KAT6B, CLCN3, OTUD7B, GSTO1, LMOD2, CD274, SLC9B2, IQSEC1, CD44, FOXC1, ATP4B, PSMA6, STAT4, KATNB1, PSMC3, FGL2, INPP5E, SDCBP, CDC23, ODAM, HLA-DQB1, ASIP, BMPR2, SUMO1, HID1, ROBO1, ITGA3, MPV17, TMSB4Y, CERS2, RGPD8, LIME1, PDGFRA, SORBS1, MICU1, CLEC14A, NEK10, CYRIB, CRHR1, FUT4, P2RX1, P2RY12, DCUN1D3, UFC1, PLTP, SHCBP1L, DHODH, IRAK4, RNASE1, MCOLN2, MACROH2A2, GPS2, NCF4, ZC3HAV1, TENT5D, GLI3, CAPG, SLC12A1, ATOH1, WNT5A, INPP1, TAMALIN, MIDN, ARHGAP10, TNFAIP1, SLC67A1, NLGN4X, DCTN5, DVL1, PTPRM, BNIP3, C2CD3, BCL2L1, PNLDC1, FGF8, SH3RF1, NCEH1, NUP93, CELF4, CHD7, PPBP, PLPP1, DCAF1, IDO1, BUB3, BAG2, CATSPER4, ARHGAP20, BCR, TREX1, KCNC3, ARHGAP26, NDUFS4, PDLIM4, ARTN, PTPRD, CASK, GHSR, CHSY1, DRD4, CTDP1, MACIR, NDUFAF1, TGFA, IL23R, F8A3, NKAIN1, LARGE1, RAD51, RARA, ERLIN2, RAB7B, NPHP3, CAV1, RIGI, DLX1, PKP2, NEU4, SNX3, MRPS11, NKTR, BAIAP2, CDK5RAP2, PHB2, DUSP16, TRIM13, BAD, JAK2, SDF2L1, SYT7, NDST1, DRD2, TENM1, SRC, GOLGA8N, NOS1AP, ITGB5, TSKU, KCNJ12, GPAT2, MAP4, ITSN2, LPL, ETS2, MMP28, POTEI, LEMD3, CRHBP, KCNV1, BCORL1, EPHA8, ATP6V1G2, DAB2IP, PID1, TAB2, GABARAP, ATAD2B, EFHB, KIF2A, CCDC8, HSD17B10, LEPR, SPRY1, ZDHHC19, VCP, CCNK, COL5A2, BRWD3, ATP6V0D1, ITGB4, HSPA1L, CD2, GGT1, NUP62, CD40LG, KIF11, GARIN2, GPI, ASRGL1, TGFB1, CNTN4, VCL, PLAT, PTPN9, CHMP1A, FGFBP1, U2AF2, SASH3, ELAVL1, TMEM178A, FGB, RPL27, ARID2, BPIFA1, LDHA, ARK2N, RAB27B, CINP, ARF4, RSL1D1, PLA2G12B, NDFIP1, IGSF9, OTUB1, CAPN2, KLHL15, SCRIB, TEX12, CD38, RIMS3, PLA2G3, CASP8, CROT, KCNC1, NQO2, DNAH11, MYBBP1A, SEC31B, VAMP7, HTR2A, TRPC7, ST3GAL3, SLC6A7, CBX6, CD86, SCIN, TFAP4, DIAPH2, SCARB1, TRPM6, EXOSC4, MYH9, SEMA5B, CCT5, DDX60, SLC35E4, PLIN2, RPTOR, SETMAR, CERT1, HYAL1, CCNA1, DUSP1, NECAB3, MAGED1, CRKL, DDX17, DYNC1H1, HDAC3, TMEM126A, DHX33, AP3S1, PPARGC1A, HK1, KCNAB2, RHOA, GAPDHS, ERBB4, TPH1, ATP6V1E1, MAP2K3, GNB3, PMVK, EPHA4, UPP1, FUZ, COL11A1, CDH13, MAP3K5, CNGA1, AKT1, SNCG, WFIKKN1, FBXW7, PLEK2, MYADM, IGF2BP2, BEX1, CHRNA7, ATP6V1H, GAPDH, POLA1, LYVE1, FIG4, S1PR1, IFNB1, KCNQ4, KCNK13, LCMT2, GHR, KCNH2, FGF2, DSP, SEMA4A, ACSS1, ANGPTL3, MCOLN3, PRLHR, UVSSA, HDHD2, TADA1, TSC1, GPC6, H2AC25, BBS4, CAMK1D, CCL24, KCNA5, ME3, DRD3, GSPT1, GJC1, NLRP2B, ANTXR1, SIX1, GRAMD1B, MYOG, FERMT2, CNKSR2, GABRR2, SEMA6D, APC, ATP1A2, JMJD6, SLC26A6, CHMP7, FZD5, HSD3B1, PPP2CA, CDK9, SEPTIN1, RTCB, HDAC2, B4GALNT1, PEX14, GPATCH3, CES1, PLB1, SFN, GNAI1, ARHGAP44, LEMD2, ID4, CYFIP1, FNBP1L, HAX1, NEBL, MMP9, ACSM2B, SMAD7, ADH1C, WHAMM, PKD1L3, ATG12, SLC7A11, PLA2G1B, NPLOC4, KL, CFTR, GSX2, JUP, CD34, GLIPR2, CDKL5, DYNC2H1, CDH17, MAS1, CDC42EP3, SLC17A7, B3GNT8, HSPA6, BCAS3, ITGB3, SLC25A31, OSR1, HSF1, COPS2, NSMCE2, RPP25, BMP4, PTX3, IL34, GRM5, SRF, KAZALD1, ADH4, FAIM2, ARHGAP4, BMPR1A, MOAP1, PSMC4, EYA1, ELOVL5, CRYAB, SMARCC1, RAD54L2, YAP1, GBP1, PIK3CB, CST9, FLVCR1, PIK3R1, EFNB2, DEFB114, SPINT1, LILRB1, ATP6AP2, CYP26C1, KCNG1, BIN2, PNKD, MIEF1, FLII, CEACAM20, PSMD13, ZC3H8, CHST5, SKOR2, METTL25, DHRS2, SOX8, ATP6V1B1, DDO, SCUBE3, SMAD3, LIMK1, BCL11A, SSTR5, UBXN1, GYG2, LIPT1, SOX9, MICAL3, IFT81, TRMT10C, PTPN11, CLU, CACNG7, KDM5B, HTR2B, LIPA, LAIR1, DIAPH1, MYO1E, ZAR1, GAL, SFTPA2, RORC, SPACA9, SMS, ODAD3, HAVCR2, CACNB4, XCL1, FSD1, TBC1D14, FGF1, LTA4H, TYMS, SLC25A29, USP15, PITPNC1, B4GALT6, TMED9, F2, PAXIP1, RHEB, HSD17B7, ERN1, CAV3, BTRC, TMEM278, ERBIN, TGOLN2, PARP9, HOXA3, EIF2S3, NDUFA9, FGF11, FGR, BAZ1A, COX4I1, MAP4K2, LAMTOR1, CFAP46, EXOSC7, PAX2, CHST8, FBXL20, IFNW1, SMCR8, PSEN1, IL13, SEPTIN4, CD1D, NSMCE3, DLG1, CBX2, TRPV4, ZDHHC9, CUL7, GJA1, NUP54, TBC1D5, RPL17, ATR, ST3GAL4, PRKRA, SUCNR1, CREBBP, GRP, CREBRF, GSK3B, GRIK5, USP27X, STXBP1, BRMS1, CARD16, SMPD4, P2RY4, PRKAA2, NUCKS1, APP, ZC3H12A, STRC, NCOR2, SMAD4, SOX1, ROCK2, RRH, NPEPPS, CLDN4, PKD2, TUBB4A, CACNG1, DSTYK, ATF4, HES5, STAT2, GPHB5, BRSK1, MEF2C, RPS27L, EHMT2, AP4B1, BLOC1S3, PEX2, WNT10B, LIN28A, PTAFR, JAK1, PANX1, NAB1, INPP5A, RIF1, C4BPB, RAC2, FSHR, RTKN, FASTKD3, XBP1, NFKB2, BCL7C, ENTREP1, FPR2, PDE1A, LYZL6, PLXND1, CBL, CHN1, CNTNAP1, BCCIP, HDAC6, NCAPH2, KRTAP4-8, CLIP1, GDF15, CXCR1, CD300A, PTPRN, SLC4A2, STK39, ATP5F1A, ARHGEF19, SHANK3, ECHDC2, VSNL1, KLK6, PDE6A, MGST3, C2, ERCC4, RECQL5, CCL21, NAPEPLD, DUSP3, RPS3, ALOX5, SEZ6, SYK, STX1A, PLXNA4, CKMT2, CTSH, SLC38A9, KNDC1, RNF207, TNRC6C, IFNG, CHRND, TBX18, CREB3, ATAD3A, ROBO2, GLRB, PLEC, LYPLAL1, NDUFA11, CTNNA2, LAT2, SOX11, CYP4F12, DCTN1, DAPK2, HLA-DRB1, INO80E, RDH13, SF3B6, ETV5, STXBP3, DIP2B, P2RY2, WNT3A, NOTCH1, RPS6KB1, GRIN2A, LDLRAP1, IDH1, ERCC3, AP3D1, IDNK, ROR2, SETDB1, LSR, MEGF8, ARL6IP5, CEP135, APEX1, CDKN1A, NEURL1, KDM3B, APOA5, DEFB136, LPAR2, KCNA2, HTR7, BCL3, ATP2A3, CLEC6A, PIK3C3, ARF3, SLC2A9, NRN1L, ARL6, CCL2, MAPK7, NDUFB8, GTPBP4, RELA, MYD88, FOXN1, GEN1, EFNB3, ZFAND2A, SLC50A1, STEAP4, CXCR5, CACNA1D, RRP8, GJB1, GCK, DCP1B, NR1H3, CR1, ARC, PRKCB, RGN, POLD4, TRIM71, NCSTN, NEUROD1, CCNH, GNAI3, RNF5, BMPR1B, CGAS, MTARC2, LHX4, AP4E1, PTBP1, ELOVL4, CITED2, ZFPM2, DALRD3, INHBA, CDH9, NRBP2, S1PR2, GIT1, ARID1A, TBX1, SGO1, FBN1, KLRK1, GOLPH3, PPTC7, POLDIP2, CHTF8, POLQ, UIMC1, SLC26A8, EIF2B4, NUTF2, LGI4, H3-3B, KCNJ3, ASTE1, CPB2, NOG, CHRM4, TNFRSF1A, RDH16, MAPKAPK2, PHF20L1, IKZF4, IDI2, SRSF12, ARMC10, LAMP1, DLL1, CTSG, EZH2, PABPC1, CDK1, PARK7, WNK4, INSR, PKD1, NMI, CXCR4, EIF5AL1, NUS1, SEC24C, GCNT2, TCF7L2, JPH1, ZNF593, IL1RN, KIF1A, GSTM4, DNM1L, TARBP2, SIRPB1, HLA-DRB3, NDC80, PRKCZ, INAVA, C1QBP, PRSS12, KDM5A, CALCB, ITGA4, LNX2, MECP2, CTAGE8, CD80, CLPTM1, CCP110, LEP, MCTS2, TBC1D32, ARHGAP32, EIF4G1, ATAD5, FERMT1, EGLN1, DCTPP1, MAP1A, TBX20, PLXNA3, SARDH, APOBEC1, WDR5, MRPS10, IL4R, CRY1, ARL17B, PCK1, LOX, EGFL7, TMEM63A, DHCR24, CARS2, GPX4, NEDD9, RAB10, SRCIN1, LGALS3, ENO1, H3-3A, ATP6AP1, GGNBP2, PIGZ, BCL2, CD28, APC2, CEMIP, SLC7A7, CCDC88A, MAX, CDH11, C15orf62, ARPC4, DGKK, FZD7, HSPA1A, MARVELD3, PLK1, CUL3, TLR4, HCN4, EDN1, SMO, CHCHD5, RPA4, NPNT, NAT10, JCAD, ASAP1, PCSK5, EIF4E2, KLF4, CDCA5, AKR7A2, NDUFS3, CAMK2N1, DPF3, CA10, RNF40, INTS7, PRICKLE1, TIMM50, EIF3D, ARFGAP3, EYA4, ZFPM1, SPEF1, ARHGEF16, PTK2B, MYH8, CKAP5, SP3, BRD4, PMEL, ST8SIA2, RBP2, NQO1, THOC1, PSAP, FUT7, LOC102724560, MFSD2A, RAB5A, STIM1, NEMF, SYF2, PRKN, TRPC5, FMN1, DUSP15, BAIAP2L1, ZMYND10, UBASH3B, RBMY1A1, CDH5, PIGL, TRAF6, DOK7, IPO9, HCLS1, GFM1, TMEM102, GCLC, FYB2, SMPD3, SUPV3L1, GML, E2F7, ERGIC3, RAB33B, UMOD, SDHA, SLC5A7, F2RL1, OR13F1, NANOS2, APOA1, CBLB, RASGRP1, ENO4, CTTN, DHX35, COG8, SULF2, CUL5, PRF1, SCN8A, SLC11A1, DAAM1, APAF1, PRKCD, MT-CYB, PPM1B, LAMP3, CNIH1, CXCR3, GNGT1, MICOS10-NBL1, PTPN22, USP8, RPL30, BCL2L2, CSF2, PIGK, OR10K1, EFNB1, FSCN1, RC3H1, SLC1A7, SNRPG, ECSIT, IDH2, PPP2R3C, GBF1, PPM1H, RPS15A, EXD1, GDNF, PRLR, TRADD, KCNH7, EDEM1, COL2A1, APOLD1, ATP2C2, BAX, TOP3B, GAS6, SNAI1, MTRFR, VAMP8, ARHGEF26, IREB2, CDKN2A, BIN1, EMP2, TNFRSF13C, GNAT2, METTL8, SLC7A9, DAB2, TRAPPC1, CEP70, FGG, KLHL25, CYBA, ALOX15, RFPL1, APOE, CAMSAP2, CCL3, COPG2, CD200, GPNMB, PIDD1, MTG1, CHD1L, ERFE, ECI2, SLC8A1, SYT12, DYRK2, MAOB, SYT9, SHH, CHMP2A, HTR3C, DENND4B, HOXA4, CASP10, IFT43, IFT74, FOXJ1, MON1B, TMED6, HLA-DQB2, MAPT, ATP5MG, BRCA1, IKZF5, AXL, PIGQ, DAPK3, SHLD2, GRIP1, NPHP4, NR4A3, ATP8A1, DYNC1I1, CUEDC2, PIF1, ATP11A, TRIM6, GFI1, TINAG, PGC, CASP7, RAB37, CHMP4B, ATP2B4, HELLS, ITGB1, CD1B, PRDM14, PRKG1, SLC13A1, ARR3, CLIC2, PGAM1, CHRNA10, THPO, PLAA, DRAXIN, LAPTM5, OGT, AKR1C1, CCL5, RETREG1, FGF4, FBXO43, SIDT1, CAMK2A, DPH3, CAMKK1, LTA, HABP4, DKKL1, MAN2A1, PITPNM3, TIMM8B, SLC4A10, SERPINA12, SLC41A2, AQP4, NKX6-2, KCND1, GATA2, EP300, SRCAP, PPP4R3B, CIDEB, GSDMC, BIRC2, RABGEF1, POLR1G, USP6, PAF1, GLCE, HAP1, H3C6, DDC, PINX1, SPINT4, SLC12A3, PTGS2, FBXO6, FYN, GPD2, SLC9A3, TMEM33, NHERF1, GAS2L1, SLC9A1, TAF11L13, GATA3, KIF20B, EXTL2, MELTF, STAC2, CHRD, RRM1, ZNF385B, STMP1, ATP10A, PPARA, GSDMD, TGM3, MS4A1, LRRC8A, DENND4C, RNF13, CHRNB3, SLC45A2, CD81, VANGL1, MYO1B, EFNA1, ERVFRD-1, RNF213, CDC42EP2, TAF11L11, TRIM22, CHST4, SPHK1, CSF1, ZBTB7A, OSBPL10, NPFFR2, CDK19, CLCN2, MAP3K7, NKD2, CHGA, NUDT16, ATP6V0A2, PLCH1, ILRUN, CYP2A6, MAPK1, PTTG1IP, HDAC7, CRYGN, APOC3, PALS1, BBS10, ARRB2, OBI1, RACK1, SIRT1, EREG, H3C3, CD74, GRIN1, AKR1D1, BRD1, OPRL1, ERC2, ZC3H10, IL1RAP, EZH1, SPP1, IL27, VIPR1, GDF3, KPNA3, GM2A, CDH2, BRSK2, BGLAP, ATP11C, PPP1R13L, DHPS, IL12B, PLCG1, MAP2K5
